Paper: PMC10248415
Gene lists read by software from the paper's tables and supplementary files (Rummagene). Names were converted to human gene symbols, whatever the organism studied; row order is not kept.

Column: DataSheet1.pdf-1-Gene
Caption: Click here for additional data file
Genes (6): IL6, TJP1, LYVE1, PDPN, FLT4, OCLN
